Gene lists read by software from the paper's tables and supplementary files (Rummagene). Names were converted to human gene symbols, whatever the organism studied; row order is not kept.

Genes (24): SEPTIN9 KAT6B FGFR2 KRAS EP300 BRAF TP53 MYC GATA3 TFRC BRIP1 BMP4 FHIT MSH2 MLH1 RB1 FAS BRCA2 BRCA1 YWHAE PTEN PIK3CA BMPR1A NCOA3
Column: 1471-2164-16-S9-S3.nxml--GENE
Caption: (gene rank µ) of the five proposed models are presented in subsequent sections. Table **1**  Ground Truth GenesBRCA1BRCA2BMPR1ABRIP1MLH1FHITTFRCFGFR2GATA3MYST4PTENFASRB1SEPT9YWHAETP53PIK3CABRAFKRASAIB1MSH2BMP4TRIP1MYCEP300

Paper: PMC4547402
